Paper: PMC3374720
Source: Rummagene, which extracts columns of genes from supplementary tables. Genes are given as human symbols even where the study used another organism, and not in the table's order.

Column: v1.xml-Table_2-Gene_Locus
Genes (6): CDH1 BMP4 MYC BMP2 SMAD7 RHPN2
